Paper: PMC149351
Gene lists read by software from the paper's tables and supplementary files (Rummagene). Names were converted to human gene symbols, whatever the organism studied; row order is not kept.

Column: 1471-2164-4-1.nxml--Name
Caption: detected by screening the Sequence Similarity DataBase (SSDB) [25] at GenomeNet. The cDNAs for KIAA**1**  Summary of the human MBD polypeptidesMECP2MBD1MBD2MBD3MBD4BAZ2A/TIP5BAZ2BCLLD8SETDB1KIAA1461KIAA1887
Genes (8): MECP2, BAZ2B, SETDB1, MBD2, MBD3, SETDB2, MBD4, MBD1
